Gene lists read by software from the paper's tables and supplementary files (Rummagene). Names were converted to human gene symbols, whatever the organism studied; row order is not kept.

Genes (10): FAS, CASP1, IL4, STAT1, ITGA4, TLR7, IFIT5, SAMHD1, CD28, IFIH1
Column: fneur-12-816393.nxml--Unnamed_0
Caption: and were primarily enriched in the immune system process and response to other organisms (**Table 2**)  A total of 10 hub genes were identified by intersecting the results of five algorithms from the cytoHubba pluginImmune system processIFIH1STAT1IL4IFIT5TLR7FASCD28ITGA4SAMHD1Response to other organismsCASP1

Paper: PMC8884172
